Paper: PMC5466475
Gene lists read by software from the paper's tables and supplementary files (Rummagene). Names were converted to human gene symbols, whatever the organism studied; row order is not kept.

Column: v1.xml-Table_1-Females
Genes (5): TBPL2, IZUMO3, RBFOX1, CPED1, SPTB
